Paper: PMC6722852
Gene lists read by software from the paper's tables and supplementary files (Rummagene). Names were converted to human gene symbols, whatever the organism studied; row order is not kept.

Column: nutrients-11-01954-s001.xlsx-Supplementary_Table_1-Unnamed_2
Caption: Click here for additional data file
Genes (73): IFNG IL10RA IL18 SMAD7 BCL2A1 CCND1 SNW1 CHAF1A SOD2 IL12A CASR CYP2R1 PRMT1 KRAS IL10 CYP3A4 CXCL8 NCOA7 BMP2 CYP27A1 CYP27B1 JUN IGF1 NCOR1 SMARCA2 TGFBI ACTL6A SMARCC1 NCOA2 LRP2 GSR TGFBR1 NFKB1 BMP4 TRPV5 IGFBP3 HDAC9 DHCR7 CALB1 ARID1A TRPV6 NCOA3 BAZ1B SMARCD1 CUBN SMAD3 TGFB1 CDKN1A IL12B RXRB NCOA1 MED1 ALOX5 NCOR2 TOP2B EP300 CYP24A1 RXRG CARM1 IGF2BP2 TSC2 RXRA GC BAX IL6 SMARCA4 VDR SMARCE1 SUPT16H RHPN2 CREBBP PTH TNF

Column: nutrients-11-01954-s001.xlsx-Supplementary_Table_3A-Unnamed_1
Caption: Click here for additional data file
Genes (42): CREBBP SMARCD1 DHCR7 MED1 PTH ACTL6A CYP24A1 TRPV6 HDAC9 VDR SMARCC1 CYP27B1 CUBN GC RXRG SMARCE1 CHAF1A PRMT1 NCOA3 CYP3A4 TRPV5 SMARCA2 BAZ1B CARM1 SNW1 TSC2 NCOA7 SUPT16H NCOR2 EP300 NCOA1 NCOA2 RXRB CALB1 CYP2R1 NCOR1 TOP2B ARID1A SMARCA4 RXRA CASR LRP2

Column: nutrients-11-01954-s001.xlsx-Supplementary_Table_3B-Unnamed_1
Caption: Click here for additional data file
Genes (39): VDR SNW1 SUPT16H LRP2 SMARCD1 PRMT1 CARM1 ACTL6A RXRA CUBN MED1 CHAF1A RXRG PTH NCOA2 NCOA1 RXRB ARID1A CYP27B1 CREBBP SMARCA4 BAZ1B CYP2R1 SMARCE1 SMARCC1 SMARCA2 EP300 NCOR1 CYP3A4 NCOA7 TRPV5 CYP24A1 TOP2B NCOA3 CASR GC DHCR7 HDAC9 TRPV6

Column: nutrients-11-01954-s001.xlsx-Supplementary_Table_5-Unnamed_1; nutrients-11-01954.nxml--Pathway_Gene
Caption: Click here for additional data file
Genes (72): SUPT16H CHAF1A SMARCD1 IL6 SMARCE1 CCND1 SMARCA2 IL12B RXRG CDKN1A BMP2 DHCR7 CYP27A1 GSR VDR SMAD7 CUBN IGF1 CALB1 IFNG MED1 ARID1A RXRA CYP27B1 NCOA2 CREBBP TRPV6 SMAD3 IL10RA TSC2 IGFBP3 IL12A IL10 ACTL6A CYP2R1 ALOX5 TRPV5 TNF PTH JUN KRAS NCOA7 CXCL8 EP300 NCOA1 HDAC9 TGFBR1 CYP3A4 BAZ1B NFKB1 NCOR1 NCOA3 SOD2 SNW1 BMP4 LRP2 RHPN2 PRMT1 CYP24A1 BAX BCL2A1 TOP2B NCOR2 SMARCA4 CASR CARM1 RXRB IL18 IGF2BP2 SMARCC1 TGFB1 GC
